Paper: PMC3387677
Gene lists read by software from the paper's tables and supplementary files (Rummagene). Names were converted to human gene symbols, whatever the organism studied; row order is not kept.

Column: v1.xml-Table_1-Marker
Genes (5): CD163, CD209, CD68, CD83, CD8A
